Gene lists read by software from the paper's tables and supplementary files (Rummagene). Names were converted to human gene symbols, whatever the organism studied; row order is not kept.

Genes (54): GATA3, HSF1, CEBPB, RFX5, FOSL1, BHLHE40, ELF1, FLI1, FOXH1, TP53, CDX2, POU2F2, FOXA1, THAP1, ETS1, E2F6, ZBTB33, USF2, USF1, NFYB, MAFK, TF, IRF1, FOXA2, EBF1, MEF2C, ESR2, E2F4, HNF4G, CTCFL, FOXP1, SP1, STAT1, TCF7L2, ELK4, TP63, MEF2A, PRDM1, ZEB1, TFAP2C, NFYA, MAFF, SP2, CTCF, HNF4A, CEBPA, IRF4, FOSL2, STAT3, AR, E2F1, RUNX2, TFAP2A, DUX4
Column: pgen.1006207.s023.xlsx-Sheet1-Unnamed_1; pgen.1006207.s022.xlsx-Predicted_mean_Replitime-Unnamed_3; pgen.1006207.s019.xlsx-Sheet1-Unnamed_1
Caption: and 1KG polymorphisms differed markedly over different cancer types (Fig 5; complete dataset in **S5 Dataset**)  The number of mutations in functional and control motifs per tissue.The last columns ("ratio" columns") show the ratios of the number of functional over control substitutions, divided by the corresponding 1KG polymorphism counts.(XLSX)  Click here for additional data file

Paper: PMC4973979
